Source: Rummagene, which extracts columns of genes from supplementary tables. Genes are given as human symbols even where the study used another organism, and not in the table's order.

Genes (5): GLI3, VIM, GAPDH, ZEB1, CDH2
Column: 8889986.f1.docx-0-Primers
Caption: Table S1: the sequences of qRT-PCR primers for GLI3, VIM, CDH2, ZEB1 and GAPDH. Figure S1: GSEA analysis showed that GLI3 was positively correlated with Hedgehog signaling pathway in CRC samples  Click here for additional data file

Paper: PMC7814942
